Source: Rummagene, which extracts columns of genes from supplementary tables. Genes are given as human symbols even where the study used another organism, and not in the table's order.

Genes (7): CNNM3, FAT1, FBXO2, MOCS3, SLC25A22, STC2, TNFSF10
Column: pnas.202309077.nxml--Prey_gene_name
Caption: multiple criteria; however, TRAIL (TNFSF10) consistently scored as the highest probability interactor for gpUL4-V5 (**Table 1**)  Interactome data for UL4, taken from ref. 35TNFSF10STC2UL14UL116UL130FAT1UL4FBXO2CNNM3SLC25A22UL75MOCS3UL47

Paper: PMC10710050
